Paper: PMC12653445
Source: Rummagene, which extracts columns of genes from supplementary tables. Genes are given as human symbols even where the study used another organism, and not in the table's order.

Column: jintelligence-13-00146.nxml-Table_A1-Factor; jintelligence-13-00146.nxml-Table_3-Construct
Genes (5): ARHGAP32, HSPA9, SEA, NDUFB6, SERPINB1
